Gene lists read by software from the paper's tables and supplementary files (Rummagene). Names were converted to human gene symbols, whatever the organism studied; row order is not kept.

Genes (20): MBNL2 YY1 IGF2BP3 PTBP1 FTO RBM20 FMR1 SMN2 PCBP2 LIN28A YTHDF2 RBM39 RBM47 SF3B1 SRSF7 NONO MSI1 METTL3 KHSRP LRP1
Column: v1.xml-TABLE_1-Related_RBP

Paper: PMC13501125
